Paper: PMC6019704
Gene lists read by software from the paper's tables and supplementary files (Rummagene). Names were converted to human gene symbols, whatever the organism studied; row order is not kept.

Column: PRP2-6-e00416.nxml--Gene
Caption: RNA was converted to cDNA using the Applied Biosystems (USA) High Capacity Archive Kit (43688**1**)  Primer Sequences used for real‐time PCRα1GABARDNMT1DNTM3bMeCP2HDAC1HDAC2HDAC3GAPDH
Genes (5): GAPDH, DNMT1, HDAC2, HDAC3, HDAC1
